Gene lists read by software from the paper's tables and supplementary files (Rummagene). Names were converted to human gene symbols, whatever the organism studied; row order is not kept.

Genes (39): ARRDC1 MTHFD2L KCNK13 GNA13 TTLL4 CASP10 ITGAX TM9SF4 TOLLIP CFLAR MAML2 VNN2 SLC35F2 RIT1 BLM RBM47 RNASE1 CD300E MYG1 FOXJ2 IL1RN CREG1 FNBP1 SNX27 PIK3AP1 ARHGAP15 GGA2 AP3S2 LYAR EPAS1 NEDD9 PDE4DIP SRGAP1 SIRPB2 NIBAN1 STK10 SLC49A3 NIN FGR
Column: 41375_2019_643_MOESM9_ESM.xlsx-met_exp_data-Unnamed_15
Caption: the available expression levels of the corresponding gene [9]. We identified 41 CpG sites (**2**)  Supplemental Table 2

Genes (51): MAK16 MARCHF9 SEL1L PDE4DIP HMGB2 CXCL8 TSPAN31 CDK4 NEK1 CCR3 CCRL2 LPP GTF2A1 SLC25A3 MARCHF8 NIF3L1 TAOK3 CHML RBM17 SLC25A40 SELPLG MCCC1 PRKCE NIBAN1 H1-5 METTL1 CCR5 CLEC12A UBE2D1 KLHL2 VNN2 RHOG ACVR1 TSFM SFT2D2 PHGDH TSN SNORC ZNF22 ADAM10 CLEC9A SMC4 RPL37 CCR1 HIF1A RDH12 DBF4 TFRC MEF2C PFKFB3 SPOPL
Column: 41375_2019_643_MOESM11_ESM.xlsx-mac0_enhancer_CpGs_met_expr_sig-Unnamed_8
Caption: (Fig. 1b), that among the differentially methylated CpGs in our transdifferentiation model, 110 CpGs (**4**)  Supplemental Table 4

Paper: PMC7214273
